Paper: PMC5931099
Source: Rummagene, which extracts columns of genes from supplementary tables. Genes are given as human symbols even where the study used another organism, and not in the table's order.

Column: 41416_2018_Article_30.nxml--Target_gene
Caption: mutations (ABCA13, CDH1, MAP3K1, MUC16, NEB, TAB3 and TP53) were associated with OS in ER-positive/HER**2**  Variants-related transcriptional signatures associated with overall survival in breast cancer patients from the TCGA databaseGeneER-positive/HER2-negative breast cancers ( n = 467)Variants in coding regionsABCA13CDH1aMAP3K1aMUC16NEBTAB3TP53aVariants in non-coding regionsAAK1CA5ACRTC3aCTNNA2DOCK2FAM118AFASTKD1HDLBPHUS1PDZD7PPP1R12ARYR3STAG2aTMEM50ATTC27ER-negative/HER2-negative breast cancers ( n = 185)MUC12RYR2CROCC
Genes (7): NF1, PTCH1, AKT2, FBXO11, CDKN1B, TP53, ERBB2
